Source: Rummagene, which extracts columns of genes from supplementary tables. Genes are given as human symbols even where the study used another organism, and not in the table's order.

Genes (6): ADCY9 APP SCN10A ADCY8 TCF20 ADCY7
Column: pone.0286022.pdf-4-Items

Paper: PMC10237383
